Source: Rummagene, which extracts columns of genes from supplementary tables. Genes are given as human symbols even where the study used another organism, and not in the table's order.

Genes (5): CCL2, GAPDH, ICAM1, IL1B, SELE
Column: MI2020-5373562.nxml--Gene

Paper: PMC7204090
